Paper: PMC3766035
Source: Rummagene, which extracts columns of genes from supplementary tables. Genes are given as human symbols even where the study used another organism, and not in the table's order.

Column: 1471-2105-14-261-S1.pdf-0-S100A6
Caption: to be used in the prediction of risk type was chosen to be the **1**  Additional file 1This additional file shows the information about the selected genes which validated through gene ontology  Click here for file
Genes (24): AFTPH, AHI1, BTG3, CDKN2A, FGR, FRMD4B, HHEX, IGF2BP2, ING1, MME, MRPL48, NCOA1, NFATC3, PSMD9, PTPRC, RBM39, RPL34, S100A11, SCARF1, TCF4, TCL1A, TNFSF4, TSPAN13, VPREB3

Column: 1471-2105-14-261-S1.pdf-1-RPS20
Genes (31): ANAPC15, APP, CEP104, DFFB, DGKB, DIAPH2, ENAH, ERLIN2, FEZ2, GTF2H4, HERPUD1, IL4R, ITGAM, ITIH4, MMD, MSRB2, NLRP1, PDLIM1, PKD2, POLB, RPL30, RPL9, RPS29, SLC16A1, SLC1A4, STK17A, TCF3, TNXB, TRMT5, VPS13D, ZCCHC24
